Paper: PMC7221144
Source: Rummagene, which extracts columns of genes from supplementary tables. Genes are given as human symbols even where the study used another organism, and not in the table's order.

Column: fcvm-07-00056.nxml--Modifiers_or_Modifications
Genes (12): HDAC10, HDAC11, HDAC2, HDAC4, HDAC5, HDAC6, HDAC7, KDM1A, KDM3A, SETD7, SIRT1, SMYD1
